Paper: PMC7702228
Source: Rummagene, which extracts columns of genes from supplementary tables. Genes are given as human symbols even where the study used another organism, and not in the table's order.

Column: CNS-26-1266-s001.docx-0-Primer
Caption: data were analyzed according to the 2‐△△Ct method. 16 Primers are listed in Table **S1**  Supplementary Material  Click here for additional data file
Genes (10): C1QA, C1QB, C3, CD68, GAPDH, SERPINE1, STAT3, TIMP1, TLR2, TYROBP

Column: CNS-26-1266-s001.docx-6-Acute_stage
Caption: data were analyzed according to the 2‐△△Ct method. 16 Primers are listed in Table **S1**  Supplementary Material  Click here for additional data file
Genes (39): ADAMTS1, ATF3, BAG3, BLNK, CAPG, CCL3, CD14, CD44, CD68, CD9, CDKN1A, CH25H, FOSB, GADD45A, GBP2, GDF10, GPR84, HSPB1, IFITM3, INHBA, ITGB2, LCN2, LGALS3, LRG1, MAFF, MSN, PLEK, PTGS2, S100A10, SERPINE1, SPP1, STAT3, TGM2, TIMP1, TLR2, TNFRSF12A, TNFRSF1A, VIM, ZFP36

Column: CNS-26-1266-s001.docx-6-Latent_stage
Caption: data were analyzed according to the 2‐△△Ct method. 16 Primers are listed in Table **S1**  Supplementary Material  Click here for additional data file
Genes (39): ADGRE1, AIF1, C1QA, C1QB, C1QC, C3, CASP1, CCL3, CD37, CD53, CD63, CD68, CD74, CD86, CLEC7A, CTSS, CXCL12, GBP2, GFAP, GRN, IFITM3, IGF1, ISG15, LAPTM5, LGALS3, LOX, LY86, MYO1F, NCKAP1L, PLD4, PLEK, PTPN6, RSAD2, SERPING1, TIMP1, TLR7, TYROBP, UNC93B1, VAV1

Column: CNS-26-1266-s001.docx-6-Latent_stage_1
Caption: data were analyzed according to the 2‐△△Ct method. 16 Primers are listed in Table **S1**  Supplementary Material  Click here for additional data file
Genes (21): ABI3, ARL11, CD180, CH25H, ETV1, EVI2B, FNDC5, GDF10, GPC3, GPNMB, GPR84, HSPB1, LAT2, MSN, PIK3AP1, S100A10, S100A3, SLC6A1, TRH, TRHR, VIM

Column: CNS-26-1266-s001.docx-6-Chronic_stage
Caption: data were analyzed according to the 2‐△△Ct method. 16 Primers are listed in Table **S1**  Supplementary Material  Click here for additional data file
Genes (16): AR, C1QA, C1QB, C3, CD74, CXCL16, GDF10, GFAP, GPNMB, HSPB1, LGALS3, LY86, PLD4, SERPING1, TIMP1, TYROBP
